Paper: PMC8501013
Gene lists read by software from the paper's tables and supplementary files (Rummagene). Names were converted to human gene symbols, whatever the organism studied; row order is not kept.

Column: 41598_2021_99278_MOESM8_ESM.xlsx-Sheet1-Table_S2_-_Genes_Included_in_Three_Versions_of_The_GPS_WUSTL_Comprehensive_Cancer_Assay
Caption: 1, and the reportable genes for each assay version are listed in Supplemental Table **2**  Supplementary Table 2
Genes (155): ABCB1, ABCC2, ABL1, ABL2, AKT1, AKT2, AKT3, ALK, APC, ASXL1, ATM, ATRX, BRAF, BRCA1, BRCA2, CBL, CDA, CDH1, CDKN2A, CDKN2B, CEBPA, CHD7, CHIC2, CIC, CREBBP, CRLF2, CSF1R, CTNNB1, CYP19A1, CYP2A6, CYP2B6, CYP2C19, CYP2C9, CYP2D6, DDR1, DDR2, DDX3X, DNMT3A, DPYD, EGFR, ERBB2, ERBB3, ERBB4, ERG, ESR1, ESR2, EZH2, FBXW7, FGFR1, FGFR2, FGFR3, FGFR4, FLT1, FLT3, FLT4, FSTL5, FUBP1, GNA11, GNAQ, GNAS, GSTP1, H3-3A, HNF1A, HRAS, IDH1, IDH2, IKZF1, IL2RA, IL2RB, IL2RG, INPP4B, JAK1, JAK2, JAK3, KDM6A, KDR, KIT, KMT2A, KRAS, LAMA2, LCK, LTK, MAP2K1, MAP2K2, MAP2K4, MAP3K1, MAPK1, MED13, MET, MLH1, MPL, MST1R, MTOR, MYC, MYD88, NELL2, NF1, NOTCH1, NPM1, NRAS, PDGFRA, PDGFRB, PHF6, PIK3CA, PIK3R1, PSMB1, PSMB2, PSMB5, PSMD1, PSMD2, PTCH1, PTEN, PTPN11, RAF1, RARA, RARB, RARG, RB1, RET, ROS1, RPS6KB1, RUNX1, RXRA, RXRB, RXRG, SHH, SHOC2, SLC22A1, SLC22A2, SLC31A1, SLC34A2, SLC45A3, SLCO1B1, SMAD4, SMARCA4, SMARCB1, SMO, SNCAIP, SOS1, SPRED1, SRC, STK11, SUFU, TAS2R38, TERT, TET2, TP53, TRRAP, TYK2, UGT1A1, VHL, WNT1, WT1, YES1, ZMYM3
